Paper: PMC5549861
Source: Rummagene, which extracts columns of genes from supplementary tables. Genes are given as human symbols even where the study used another organism, and not in the table's order.

Column: v1.xml-Table_1-Region
Genes (9): IRF6 ARHGAP29 PTCH1 MAFB BMP4 NTN1 FGFR2 NOG VAX1
